Paper: PMC12557831
Source: Rummagene, which extracts columns of genes from supplementary tables. Genes are given as human symbols even where the study used another organism, and not in the table's order.

Column: TEMI_A_2572761_SM5029.xlsx-combined_protein-Gene
Genes (1318): FLOT1, SERPINB9, RPL10, RPL21, OTUB1, EEF1G, ENO1, GMPPA, PPP1CB, KRT3, MOB2, KRT17, TKT, HKDC1, PDCD6IP, AK3, LIMS1, ZMPSTE24, SAMD9, ARL1, QNG1, AHCY, COMT, CDS2, CLASRP, KRT8, SUPT5H, LARP1, RBM39, H1-10, HNRNPH2, DNAJC7, SNX3, CPSF7, SHROOM3, PTGR1, EIF5A, MCM6, RPS15A, DDX42, PGD, MRPL21, CYFIP1, RPL19, RPS15, ENOPH1, TRA2A, UNC93B1, MAGOH, WDR33, RAB6A, GYG1, MX2, RAB3D, SNRPD3, EIF3F, NSUN2, EIF3H, HNRNPA2B1, RAB13, PPA1, INTS3, MRPL50, FLII, IPO7, KPLCE, RPL23A, MRPL19, TXN, ELP1, TBC1D5, ALDH18A1, PABPN1, PRKACA, KRT85, ILK, FKBP4, PLEC, EIF4A3, CTNND1, NOC2L, SLC16A3, RUVBL2, CCT5, GPI, UGP2, SSR3, TNS3, PRMT5, ETFA, MAT2A, FLOT2, DNM1L, HNRNPUL2, OXA1L, DDX3X, PFAS, RPS27L, CMPK2, CSNK2A1, DCXR, SPCS2, C1QBP, RPS3A, APOL2, AP1B1, SLC2A1, ZC3HAV1, CNP, BLVRA, COASY, TRIM47, GPS1, CSN1S1, RPLP1, DNM1, KMT2C, DHX30, EIF4G1, COX7A2, TJP1, PTRH2, DDX27, STAT3, RBMS2, HADHB, RAB5A, KBTBD3, STT3A, SUPT16H, AMPD1, HNRNPF, NUSAP1, AHSA1, SCCPDH, ISG15, ITPA, OAS2, DDX47, NUP205, U2AF2, ALB, EEF1A2, PIR, EMC1, MRPL24, SMARCA1, DYNLT1, HP1BP3, UBE2S, ABCF2, HNRNPM, MX1, EEF2, RPS11, NUP85, ERH, ACP1, SNRNP200, DDX6, ANXA2, HNRNPC, TRIM28, WDHD1, H1-4, TBCB, ALDOA, MYADM, RHOA, KRT9, EIF3CL, EIF3E, RPL22L1, RPS29, SRSF7, SLC25A10, GNAI3, LGALS3BP, RPL26, HSPD1, MTHFD2, CSTA, NPM1, PRSS1, TRMT5, PC, RPS19, RBM4B, ELAVL1, RAB2A, EHD4, TPI1, SMAD3, AP2M1, NDUFB4, RPL31, CAPZA2, SMARCB1, NPEPPS, EHD2, ACOT7, GSPT1, PPIB, RIC8A, MBOAT7, KRT1, BAZ1B, USP18, PIGU, GANAB, MRPS17, PGM3, ARPC3, RPLP0, CBX3, RPL35A, U2AF1, DPM1, COG5, CAPN1, MCM4, VAC14, RACK1, RBM14, RPL39, KRT19, MRPL57, HM13, MSH6, PDIA6, DSP, MYBBP1A, TRIP13, TRA2B, UQCRQ, HDLBP, SCFD1, SLC30A5, APOC3, RHOC, SLIRP, NDUFA6, DYNC1LI2, FASTKD4, SERPINB1, EIF4G2, RPLP2, NOP56, S100A7, NONO, MTOR, PA2G4, PRDX1, MISP, OAS3, IGLL5, HSD17B12, AKR1B1, SBDS, TST, DSC1, KARS1, RPL13, MRPL22, GART, PRPF3, NSA2, STAG2, MVP, KPRP, PCBP1, TECR, AP2B1, SEPTIN9, TUBA1C, HNRNPA1, ATIC, RPL4, ACOT9, CP, NOLC1, EIF5, FADS2, LPCAT1, RPL6, XRCC1, GEMIN5, EPRS1, SAR1B, TSPO, SMARCA5, PPP2CB, BMS1, MCMBP, DPYSL2, RPL7A, EEF1A1, TLN1, PRXL2A, CCT7, PTPN12, HSPA8, AKR1C2, PSMD7, IRF9, EIF2S1, ETF1, PLGRKT, CDK5, HDAC2, RPL23, TSLIG3A, SPCS3, USP7, NCKAP1, SRSF3, RPSA, S100A8, RPL27, LPCAT3, IFIH1, PRPF31, PMPCB, CSDE1, IPO5, ALDH3A1, SUPT6H, SLC25A3, TEX264, COPB2, SNRPE, G6PD, CDIPT, GARS1, AP3M1, COPE, SFXN3, RANGAP1, SFPQ, GCLM, SRPRB, TSEN34, TMED10, RRBP1, CHMP2B, PSMA5, H1-5, ALDH2, DRG1, KDELR1, PCNA, ANXA4, RPL5, SNRPC, QARS1, HNRNPA0, PRMT1, CSRP2, YIF1B, EMC8, RAB1B, GNA13, SETD2, SRP72, ACADVL, RRM1, RDH11, CHTOP, RRP12, FAM120A, UBR4, TBC1D10C, DEFA1B, SEC24C, NUCLEOLIN, TRAM1, WDR36, NKRF, KRT86, RPS5, KRT2, FARSB, DDX54, TRABD, MAP4, MRPS12, RPL28, RPL36, RNF213, SRRM2, RAB34, PFKP, FH, RRP1, MRPL10, PSMD11, PDLIM5, P4HA1, RBBP4, RANBP1, COPS3, IGF2BP1, TRPM8, IFITM1, CAND1, RAD50, ATPAF2, G3BP2, CCT8, UQCRC1, IPO9, PLAA, CLIC1, UPF1, PSMD6, VPS29, USP14, LBR, EFHD2, PSMC3, RHEB, BOLA2B, SAFB, RPS13, TAF15, RPS3, ACTR2, ERGIC1, MYO1E, FAU, ZNF326, DCTN1, ANXA11, LCLAT1, PRKDC, PRKD2, COPA, OAT, EIF2B4, BRIX1, MTX2, EFTUD2, ARF5, UTP11, RFC2, DSTN, TUBA4A, ABCA1, GLS, PPIA, ELOVL1, HSP90AA1, HSP90AB1, NOL11, PYCR3, MCM5, CERS2, TRIM25, KRT14, PRDX4, RPL38, C11orf98, ESYT1, CASP8, NDUFV1, MRPS15, IMMT, TAGLN2, RPL32, TMEM205, SLC3A2, AP1M1, TSLIG3B, AGK, POLR2H, PSMD1, IGF2BP3, ABCE1, G3BP1, LONP1, GNAI2, RPS17, H3-3B, HLA-A, PARP9, PON1, MRPL38, CTPS1, A2M, YWHAE, H4C16, HEATR1, NUP35, RPL29, AKR1C3, RRP1B, AP2S1, DDX17, RAB11B, GRWD1, SLC25A24, MARK2, NQO1, FSCN1, DTX3L, NPM3, RPS6, UBA2, STOML2, TMEM160, PSMC6, AURKA, MPV17, DDX52, NACA, XPO1, ARF3, MRPS26, DHCR7, VDAC3, TCP1, RAF1, APMAP, SNX2, PIP, COLGALT1, EXOSC3, AIMP2, USP10, MTA2, PRKRA, H1-2, PRDX6, DDX5, DDX60, PAK4, ERLIN2, RPS8, EWSR1, RAB18, GAPDH, RAB8A, UBLCP1, MYL6, JUP, HPF1, GFPT1, RPL18A, PNPT1, DHFR, EIF3D, USP9X, ALDH1B1, PCBP2, SMC4, BZW1, ANXA7, RPL3, SRRT, PMM2, PML, PDF, HNRNPD, ARG1, NDUFC1, HUWE1, NNT, TNPO3, XPOT, LTF, SRSF10, TFRC, DNAH3, RBM28, RAC2, DHX15, CFAP20, KHDRBS1, SNU13, THOC2, GBF1, DYNLL1, GNAT3, NCAPH, STAT1, MTHFD1, RSL1D1, RAB5C, STXBP3, PSMD5, C1orf167, METAP1, RPL24, RPS21, RPL8, RBM3, ACACA, UGDH, NFKB2, UQCRC2, SUPT4H1, STT3B, ELAC2, NCAPD2, API5, SLC25A18, MATR3, CCT3, RPL36A, HCFC1, SLC7A5, ORMDL2, HK1, HBD, DDX23, IDH2, PCID2, YWHAZ, RPS18, FLNA, FXR2, SMC2, EIF3B, SLC25A6, RUFY1, MRPS10, NTPCR, SPECC1, VDAC2, VIM, XRCC6, TIMM50, HSD17B11, HSPA9, PRPSAP2, DDOST, TMEM214, LARS1, RNF17, PATL1, DDX39A, GMPS, GEMIN4, H2BC12, TUBB4B, SULT1A3, NAT10, NUP188, MYG1, PUS1, HNRNPU, LAP3, YBX1, MOV10, RBM15, MSH2, DDX20, EPB41L1, TUBG1, ANLN, ANXA3, ECPAS, POLR2E, RIGI, LGALS7B, IGFBP3, RPS2, TFG, USO1, CCT2, CTNNBL1, EIF2S2, CAV1, OSGEP, SND1, LDHA, GNB3, GTPBP4, DNAJC2, SRSF1, LGALS1, NDUFS1, TOP1, SSRP1, AK1, HTATSF1, PSMC2, AIMP1, SSR4, CSN2, FAF2, VDAC1, TALDO1, SRC, CNOT1, DDX50, UTP18, PSMD4, EIF2S3, INF2, GNL3, IARS2, UBE2E1, IMP4, SLC25A13, NOB1, ATL2, MRPL11, THRAP3, RPL13A, GSTK1, PSMA4, RPS28, MARS1, H2AZ1, SF3B3, AP3D1, CDK9, TJP2, PARN, RPS6KA3, CSNK2A2, CDK2, SUB1, C4A, RAB3GAP2, ATP13A1, SF3B1, SNRPF, HSPBP1, FBL, LUC7L2, ATP5F1C, DST, PKM, TAP1, RPS26, CFL1, CPNE1, KRT7, YBX3, NDUFS3, TRMT10C, UMPS, EEF1D, IDH3A, PABPC1, UTP4, YWHAQ, RPL34, TMEM11, KRT18, CKAP5, PSMD12, MRPL49, ITGB1, COPB1, ECM1, ASNS, CANX, TUBGCP2, RPL10A, NDUFA13, WDR18, FXR1, BLVRB, EBP, IFI16, MRPL3, EEF1B2, MRPL43, UFD1, LASP1, ANKFY1, MAP2K1, AKAP1, PRPS2, OASL, PHF6, IQGAP1, MYO19, SERPINH1, PNKP, PSMC4, PRPF19, ALYREF, ASPH, MRPL37, HNRNPH1, PRPF6, NT5C3A, CCDC47, CEBPZ, DDX49, VRK1, RAB14, MYO1B, MCM3, RPS27A, SMC3, KRT6B, SLC25A5, AARS1, RPL18, DARS1, CCT4, HSPH1, TCERG1, HRG, AKR1B10, RPL12, RPL17, CLPX, TWF1, DKC1, NNMT, PMVK, CPSF6, UCHL1, TNPO1, UNC45A, OGA, IFIT2, SNRNP70, CTSB, HNRNPR, RPL37A, ERAP1, PPP2R1A, CHORDC1, HSD17B10, FMNL1, SPATS2L, SFXN1, AP3B1, PHB2, DDX19A, ISG20, RAB32, DYNC1H1, PLOD2, WDR75, CSE1L, SCAMP3, TMCO1, KRT31, MRPS5, FEN1, USP39, RBM25, DLAT, RAB21, EPHA2, NUP93, KIF2A, LSM12, MRPS16, ADNP, VARS1, APOBEC3A, ATP5F1A, MTREX, MYOF, RAB7A, EGFR, SEPTIN7, TUBB6, POLR2A, SNRPA1, HNRNPA3, MRPL13, PPP6R3, PRRC2C, SQOR, RAN, PRSS3, BOP1, ARHGEF1, PHGDH, DDX56, RPS23, RPS4X, CDK1, FDXR, SQSTM1, HSPA5, KRT16, SCYL1, EXOSC4, LYZ, ILF2, PPAN, SNRPB, YTHDF2, ATAD3A, RAB9B, PSPC1, MRPL4, PSMC1, NDUFA10, LUC7L3, NAA15, NXN, THG1L, BUB3, RAB35, UBE2L6, PDHA1, GATAD2A, CACYBP, RPL7, HNRNPDL, PTBP1, ATP5PO, SAE1, NR3C1, COG3, NUP155, HNRNPH3, MGST1, PPP1CA, EHD1, S100A9, UTP20, RPS14, TRAP1, DDX1, RPS9, BZW2, HNRNPK, TOP2A, XRCC5, LSM14A, PDCD6, SAR1A, NOL10, METAP2, COPG2, DCD, CALM1, PSMC5, DDX39B, ACSL3, XPO7, LZTFL1, LDHB, GSTM3, RPN1, EIF3G, MAP2K2, BCLAF1, HELZ2, DIMT1, CHD4, ABCF1, TUBB, CAPZB, AFG3L2, PABPC4, CAP1, MCM7, ABCD3, GSTP1, GTF2I, CYRIB, ARCN1, PDLIM7, PCMT1, POR, KRT78, DHX9, NPLOC4, CCAR2, HADHA, RPS7, OLA1, MRPL44, TNFAIP2, YARS1, EEF1E1, ACTBL2, AKR1C4, UCK2, TARS1, EIF3K, NOP58, HNRNPL, KIF5B, CMTR1, IMPDH2, RPL14, PSMA6, NUP88, RPL35, IDH1, H2AC8, PELP1, NRAS, CYC1, ATL3, CSN3, KRT6A, FLNB, PSMD2, NUP133, SMC1A, GCN1, EZR, DDX18, IDH3B, STOM, FUBP3, UBE2N, MTCH2, TBK1, DDX24, PDXDC1, RTCB, HSPB1, PDCD11, WARS1, SNX6, AP1G1, APRT, ATP1A1, RANBP2, ATP5MF, MACROH2A1, ALDH7A1, SERPINB12, PAF1, GCLC, SEC11A, CAVIN1, TIPRL, RPS20, TUBB3, EIF4A1, PSMD13, IGF2, MYO1C, PANK4, ABCC1, TMEM14C, RRAS2, MLKL, RCC1, ATP5PB, PNO1, ACLY, OAS1, EIF2B1, APEX1, SEC31A, ATP2A2, DNAAF5, EIF3L, SGPL1, AHNAK, COXFA4, NAMPT, SRP68, TYMS, SLC25A11, MAGED2, PRPS1, RAB1A, ACTR1A, RPS12, AAAS, PDIA3, BAG2, ACTN4, IFIT5, UBA1, ERO1A, SMCHD1, CKB, TIA1, PRDX5, FUS, PRPF8, CMSS1, NUDC, SRM, S100A10, LRPPRC, ALDH1A1, XRN2, HNRNPUL1, NCLN, COPG1, KLC1, IFIT3, ADAR, EPHB6, MCU, MRPL15, TARDBP, KRT5, NDUFS2, HACD3, CNDP2, PDS5A, ESYT2, VPS35, EIF2A, TMEM97, MT-ATP6, COTL1, SRSF9, TRMT112, CALR, PSMD8, DERL1, DDX46, WASHC5, RPL22, EIF2D, TMEM33, PIGK, TUBA1A, DSG1, TMEM176B, CENPV, CBR1, RPS25, RPL11, DDX21, SLC25A1, SAMHD1, ACTG1, MT-CO2, UBE2I, SYNCRIP, ANXA5, HNRNPAB, FASN, RPS27, MRPS31, INA, SF3A2, DNAJA1, RPL15, CARS1, RALY, NAP1L1, DAD1, PDHB, GBP1, NIBAN2, MKI67, DAP3, RRAS, PSMD3, CCDC59, EIF2AK2, SEC61A1, MFSD1, H2AX, NUFIP2, HSPA1A, TOMM40, GNAS, ATP5MG, DYNC1LI1, RHPN2, CTBP2, MRPS7, MRPL23, PICALM, ACAT1, SNRPD2, PSIP1, DARS2, CDC42BPB, SEC61B, TEX10, NUP98, NSF, SEC16A, ARL8A, KRT10, ARF4, SNW1, DTYMK, PHB1, COXFA4L3, PES1, GDI2, NARS1, MAPK3, TM9SF3, ANXA1, RPS10, MRPS22, CNN3, PWP2, CDC5L, SLTM, RFC5, PGAM5, HERC5, EIF5B, KPNA2, HSP90B1, MAP1B, DNAJA2, PDIA4, RAMAC, H3C13, IARS1, SART3, EIF2B5, CUL4B, UBXN1, FTSJ3, ERLIN1, TRIP12, NMT1, CDC42, PFKL, PUM3, TWF2, RECQL, C18orf63, CLTC, S100A11, SRSF6, TUBB2A, NELFB, EIF3I, RPL30, ATP5F1B, CSRP1, RNPS1, IFIT1, MCM2, TRIM21, LMNA, MRTO4, EIF3A, TAP2, TGM2, HDHD5, ACTC1, PGK1, ARF6, CAD, PAFAH1B3, XPNPEP1, MYL12B, ALDH3B1, STAT2, KRT75, HSPA2, RPS24, TMEM263, YTHDC1, CSNK2B, RARS1, SPTBN1, FABP5, GAR1, TPM4, RPS16, DNM2, SPTLC1, KRT34, PKP3, TELO2, NXF1, TIGAR, AUP1, EXOSC10, CPT1A, FDPS, EIF4B, NDUFA9, VMP1, ACTB, RPN2, HBA2, FARSA, MPDU1, H3-7, MRPL9, KRR1, HYOU1, CRIP1, SURF4, PYGB, TUFM, POLR2J, TBL2, DDX60L, CUL1, NUP160, PSMD14, IPO4, ILF3, CCT6A, KPNB1, SLC1A5, RBMX, PARP1, RPL27A, RAB10, MRPL28, MYH9, SLC27A2, NSDHL, NOP2, SNRPD1, NUP107, PFN1, PTCD3, DCAF13
